Source: Rummagene, which extracts columns of genes from supplementary tables. Genes are given as human symbols even where the study used another organism, and not in the table's order.

Genes (469): ACSF3, ACTB, ADA, ADM, AICDA, AKT3, ALDOA, ALK, ANKRD28, ANLN, ANP32B, APLNR, APOL6, APP, ARID1B, ATM, ATP2A2, ATP5F1D, ATP5ME, AURKA, AURKB, B2M, BAGE, BCAT1, BCL2, BCL2A1, BCL2L1, BCL6, BIRC3, BIRC5, BLK, BLM, BLNK, BRCA1, BRD3, BRIP1, BST2, BTLA, C1QBP, C1S, C3, CAPN2, CASP10, CASP8, CASP9, CBL, CCNA2, CCNB1, CCND2, CCND3, CCNE2, CCR9, CD180, CD2, CD22, CD24, CD247, CD27, CD28, CD37, CD38, CD3D, CD3E, CD4, CD40, CD40LG, CD44, CD46, CD48, CD5, CD53, CD55, CD59, CD6, CD69, CD7, CD70, CD74, CD79A, CD79B, CD83, CD84, CD8B, CD9, CDC20, CDC25B, CDC25C, CDC6, CDH1, CDK1, CDK2, CDK4, CDKN1A, CDKN1B, CDKN2C, CENPF, CEP55, CFI, CHEK1, CKLF, CLEC4C, CLEC7A, CLU, CMKLR1, COL6A3, COX5B, CR1, CR2, CSF2RB, CTLA4, CTSH, CTSW, CX3CL1, CXCL13, CXCL14, CXCR4, CXCR5, CYBB, CYLD, CYP4A11, DDIT4, DGLUCY, DNMT1, DNMT3A, DOCK9, DTX1, DTX3L, DUSP10, DUSP2, E2F1, E2F5, EBI3, EFNA1, EGR1, EGR2, ENTPD1, ERO1A, ETS2, EWSR1, EZH2, FANCA, FCER2, FCGRT, FCRL2, FEN1, FGFR1, FOXM1, FUBP1, FUT4, FUT8, FYN, FZD6, GADD45A, GATA2, GATA3, GIMAP4, GNAS, GNG7, GOT2, GPI, GPR160, GPSM3, GRB2, H2AX, H3-3A, H3C10, H3C2, H3C8, HACD2, HDAC1, HDAC4, HELLS, HHEX, HLA-A, HLA-B, HLA-C, HLA-DMA, HLA-DMB, HLA-DOA, HLA-DOB, HLA-DRA, HLA-E, HLA-F, HMGB1, HSP90B1, HSPA1A, ICAM3, ICOS, ICOSLG, IDH2, IDO1, IFI35, IFITM1, IFITM2, IFNA17, IFNAR2, IFNGR1, IGF1, IGF1R, IGF2R, IL10RA, IL16, IL17F, IL17RB, IL18R1, IL24, IL2RB, IL2RG, IL32, IL4R, IL6R, IL6ST, ILF3, INPP5D, IRF4, IRF8, IRS1, ITGA1, ITGA4, ITGAM, ITGAX, ITGB1, ITGB2, ITGB7, ITK, JAG2, JAK2, JAK3, JUP, KBTBD8, KIF2C, KIR2DL1, KIR2DS3, KRT18, LAT, LCK, LCP1, LDHB, LEF1, LGALS9, LILRB1, LILRB2, LTA, LTB, LTBP1, LTBR, LTK, LY6E, LY86, LY9, LYN, MAF, MAGEC1, MAP2K1, MAP3K20, MAP3K5, MAP3K8, MAP4K2, MAPKAPK2, MBNL3, MCL1, MCM2, MCM4, MCM5, MCM7, MDC1, MDM2, MDM4, MELK, MEN1, MIF, MKI67, MLLT3, MME, MS4A1, MSH2, MSH6, MTF2, MX1, MYBL2, MYC, NASP, NBN, NCF4, NCOR2, NDC1, NDC80, NDUFA1, NDUFA11, NDUFA12, NDUFA13, NDUFA2, NDUFB10, NDUFB11, NDUFB4, NECTIN2, NEIL1, NFATC1, NFATC3, NFKB1, NFKB2, NFKBIE, NKG7, NLRC5, NOTCH1, NOTCH3, NR3C1, NR4A1, NSD2, NUF2, OAT, OAZ1, ORC6, PARP9, PAX5, PBRM1, PCNA, PDGFA, PDGFD, PDGFRA, PFKFB3, PHF6, PHGDH, PIK3CA, PIK3CD, PIK3CG, PIK3R1, PIM1, PKM, PLAT, PLD1, PLK1, PMAIP1, PNMA1, POLR2D, POU2AF1, POU2F2, PPP3CB, PPP3CC, PPP3R1, PRC1, PRDM1, PRKACB, PRKAR2B, PRKCB, PRKCD, PRKCE, PRKDC, PRR5, PSAT1, PSMB10, PSMB7, PSMB8, PSMD7, PTPRC, PTTG1, PVR, RAB7A, RAC1, RAD21, RAD51, RASA4, RASAL1, RASGRF1, RASGRP2, RB1, REL, RELB, RFC3, RFC4, RHOA, RICTOR, RIMKLB, RRAS2, RRM2, SAMD9, SAMSN1, SERINC1, SERINC5, SERPINB2, SERPING1, SETD2, SFXN1, SGK1, SH2B2, SH2D1A, SIRPA, SLAMF6, SLAMF7, SLC16A1, SLC1A5, SLC25A1, SLC7A5, SMAD3, SMAD5, SMAD9, SMARCA4, SMARCB1, SMC3, SOCS3, SOD1, SOD2, SOS1, SPIB, SPN, SPP1, SREBF1, SRP54, SRSF2, ST6GAL1, STAG2, STAT1, STAT4, STAT5B, STING1, STMN1, SYK, SYT17, TANK, TAP1, TBC1D10B, TBK1, TBL1XR1, TCF3, TCF7, TCL1A, TCL1B, TERT, TFDP1, TFEB, TGFB1, TGFBR1, TICAM1, TLK2, TLR9, TMEM163, TNC, TNFAIP3, TNFRSF13C, TNFRSF14, TNFRSF17, TNFRSF1A, TNFRSF1B, TNFRSF25, TNFRSF8, TNFSF10, TNKS, TOP2A, TOX, TRAF1, TRAF3, TSC1, TTK, TUBB, TYMS, UBA7, UBB, UBE2C, UBE2T, VCAM1, VHL, WDR76, WEE1, WIPF1, XRCC4, YTHDF2, ZAP70, ZBTB16, ZBTB20
Column: EJI-52-1350-s010.xlsx-DE_genes_KWtest-geni
Caption: discriminated according to the differential expression of 474 genes (Fig. 2C, Supporting information Table **S4**)  Table S4  Click here for additional data file

Genes (1815): A2M, ABCB1, ABCF1, ABL1, ACOT12, ACSF3, ACTA2, ACTB, ACTR3B, ACVR1B, ACVR1C, ACVR2A, ACY1, ADA, ADAM12, ADGRE1, ADH1A, ADH1B, ADH1C, ADH4, ADH6, ADM, ADORA2A, AFDN, AICDA, AIRE, AKAP1, AKR1C4, AKT1, AKT2, AKT3, ALCAM, ALDOA, ALDOC, ALK, ALKBH2, ALKBH3, AMBP, AMER1, AMH, ANGPT1, ANGPT2, ANGPTL4, ANKRD28, ANLN, ANP32B, ANXA1, APC, APH1B, API5, APLNR, APOA1, APOA2, APOA4, APOB, APOC2, APOC3, APOE, APOL6, APOM, APP, AQP9, AR, AREG, ARG1, ARG2, ARID1A, ARID1B, ARID2, ARMH3, ARNT, ARNT2, ASCL1, ASL, ASNS, ASPA, ASPG, ASPNAT, ASXL1, ATF1, ATF2, ATF3, ATG10, ATG12, ATG16L1, ATG5, ATG7, ATM, ATOX1, ATP11C, ATP2A2, ATP5F1D, ATP5ME, ATR, ATRX, AURKA, AURKB, AXIN1, AXIN2, AXL, B2M, BAD, BAG1, BAGE, BAIAP3, BAMBI, BAP1, BATF, BATF3, BAX, BBC3, BBS1, BCAT1, BCL10, BCL2, BCL2A1, BCL2L1, BCL6, BCL6B, BCOR, BDNF, BID, BIRC3, BIRC5, BIRC7, BLK, BLM, BLNK, BLVRA, BMI1, BMP2, BMP4, BMP5, BMP6, BMP7, BMP8A, BMPR1B, BNIP3, BNIP3L, BRAF, BRCA1, BRCA2, BRD2, BRD3, BRD4, BRD7, BRIP1, BST1, BST2, BTK, BTLA, C1QA, C1QB, C1QBP, C1R, C1S, C2, C3, C3AR1, C4BPA, C5, C5AR1, C6, C7, C8A, C8B, C8G, C9, CACNA1C, CACNA1D, CACNA1E, CACNA1G, CACNA1H, CACNA2D1, CACNA2D2, CACNA2D3, CACNA2D4, CACNB2, CACNB3, CACNB4, CACNG1, CACNG4, CACNG6, CALML3, CALML5, CALML6, CAMK2B, CAMP, CAPN2, CARD11, CARD9, CASP1, CASP10, CASP12, CASP3, CASP7, CASP8, CASP9, CBL, CBLC, CCL1, CCL11, CCL13, CCL14, CCL15, CCL16, CCL17, CCL18, CCL19, CCL2, CCL20, CCL21, CCL22, CCL23, CCL24, CCL25, CCL26, CCL27, CCL28, CCL3, CCL3L1, CCL4, CCL5, CCL7, CCL8, CCNA1, CCNA2, CCNB1, CCNB3, CCND1, CCND2, CCND3, CCNE1, CCNE2, CCNO, CCR1, CCR2, CCR3, CCR4, CCR5, CCR6, CCR7, CCR9, CCRL2, CD14, CD160, CD163, CD164, CD180, CD19, CD1A, CD1B, CD1C, CD1D, CD1E, CD2, CD200, CD207, CD209, CD22, CD24, CD244, CD247, CD27, CD274, CD276, CD28, CD300A, CD33, CD34, CD36, CD37, CD38, CD3D, CD3E, CD3G, CD4, CD40, CD40LG, CD44, CD46, CD47, CD48, CD5, CD53, CD55, CD58, CD59, CD6, CD63, CD68, CD69, CD7, CD70, CD74, CD79A, CD79B, CD80, CD81, CD83, CD84, CD86, CD8A, CD8B, CD9, CD96, CD99, CDC14A, CDC14B, CDC20, CDC25A, CDC25B, CDC25C, CDC6, CDC7, CDH1, CDH11, CDH2, CDH3, CDH5, CDK1, CDK2, CDK4, CDK6, CDKN1A, CDKN1B, CDKN1C, CDKN2A, CDKN2B, CDKN2C, CDKN2D, CEACAM1, CEACAM3, CEACAM6, CEACAM8, CEBPA, CEBPB, CEBPE, CENPF, CEP55, CES3, CFB, CFD, CFI, CFP, CGAS, CHAD, CHEK1, CHEK2, CHIT1, CHUK, CIC, CKLF, CLCF1, CLEC14A, CLEC4A, CLEC4C, CLEC4E, CLEC5A, CLEC6A, CLEC7A, CLU, CMA1, CMKLR1, CMTM4, CMTM6, CNOT2, CNTFR, COL11A1, COL11A2, COL17A1, COL1A1, COL1A2, COL24A1, COL27A1, COL2A1, COL3A1, COL4A3, COL4A4, COL4A5, COL4A6, COL5A1, COL5A2, COL6A3, COL6A6, COLEC12, COMP, COX4I1, COX5B, COX6A1, COX6B1, COXFA4L2, CPA3, CPSF7, CR1, CR2, CRABP2, CREB1, CREB3L1, CREB3L3, CREB3L4, CREB5, CREBBP, CRLF2, CRP, CSF1, CSF1R, CSF2, CSF2RB, CSF3, CSF3R, CST2, CT45A1, CTAG1B, CTAGE1, CTCFL, CTLA4, CTNNB1, CTSG, CTSH, CTSL, CTSS, CTSW, CUL1, CX3CL1, CX3CR1, CXADR, CXCL1, CXCL10, CXCL11, CXCL12, CXCL13, CXCL14, CXCL16, CXCL2, CXCL3, CXCL5, CXCL6, CXCL8, CXCL9, CXCR1, CXCR2, CXCR3, CXCR4, CXCR5, CXCR6, CXXC4, CXXC5, CYBB, CYFIP2, CYLD, CYP19A1, CYP4A11, CYP4A22, CYP8B1, DAB2, DACH2, DAXX, DDB2, DDIT3, DDIT4, DDX43, DEFB1, DEFB134, DEPTOR, DGLUCY, DIPK2B, DKK1, DKK2, DKK4, DLL1, DLL3, DLL4, DMBT1, DNAJC14, DNMT1, DNMT3A, DOCK9, DPP4, DSC3, DSP, DST, DTX1, DTX3, DTX3L, DTX4, DUOX1, DUSP1, DUSP10, DUSP2, DUSP4, DUSP5, DUSP6, DUSP8, E2F1, E2F3, E2F4, E2F5, EBI3, ECSIT, EDN1, EFNA1, EFNA2, EFNA3, EFNA5, EGF, EGFR, EGR1, EGR2, EHHADH, EIF2AK2, EIF2B4, EIF4EBP1, EIF5AL1, ELANE, ELK1, ELMO1, ELOB, ENDOG, ENG, ENO1, ENTPD1, EOMES, EP300, EPCAM, EPHA2, EPM2AIP1, EPO, EPOR, ERBB2, ERCC2, ERCC3, ERCC6, ERG, ERO1A, ESR1, ESR2, ETS1, ETS2, ETV1, ETV4, ETV7, EWSR1, EXO1, EYA1, EZH2, F12, F13A1, F2RL1, FAAP24, FADD, FAM124B, FANCA, FANCB, FANCC, FANCE, FANCF, FANCG, FANCL, FAP, FAS, FASLG, FBP1, FBXW7, FCAR, FCER1A, FCER1G, FCER2, FCGR1A, FCGR2A, FCGR2B, FCGR3A, FCGR3B, FCGRT, FCN1, FCRL2, FEN1, FEZ1, FGF1, FGF10, FGF11, FGF12, FGF13, FGF14, FGF16, FGF17, FGF18, FGF19, FGF2, FGF20, FGF21, FGF22, FGF23, FGF3, FGF4, FGF5, FGF6, FGF7, FGF8, FGF9, FGFR1, FGFR2, FGFR3, FGFR4, FH, FLG, FLNA, FLNB, FLNC, FLT1, FLT3, FLT3LG, FN1, FOLH1, FOS, FOSL1, FOXA1, FOXA2, FOXC1, FOXJ1, FOXL2, FOXM1, FOXO4, FOXP3, FPR1, FPR2, FPR3, FST, FSTL3, FUBP1, FUT4, FUT5, FUT7, FUT8, FYN, FZD1, FZD10, FZD2, FZD3, FZD4, FZD5, FZD6, FZD7, FZD8, FZD9, G6PD, GABPA, GADD45A, GADD45B, GADD45G, GADL1, GAGE1, GAS1, GATA1, GATA2, GATA3, GBP1, GBP2, GBP4, GDF15, GDF6, GHR, GIMAP4, GIMAP6, GLI1, GLI3, GLS, GLUD1, GLUL, GMIP, GNA11, GNAQ, GNAS, GNG12, GNG4, GNG7, GNGT1, GNLY, GOT1, GOT2, GPC4, GPI, GPR160, GPSM3, GPT, GPX1, GPX4, GRB2, GRB7, GRIA3, GRIN1, GRIN2A, GRIN2B, GSK3B, GTF2H3, GTF3C1, GUSB, GZMA, GZMB, GZMH, GZMK, GZMM, H2AX, H3-3A, H3-5, H3C10, H3C2, H3C8, HACD2, HAMP, HAVCR2, HCK, HDAC1, HDAC10, HDAC11, HDAC2, HDAC3, HDAC4, HDAC5, HDAC6, HDC, HELLS, HERC6, HES1, HES5, HEY1, HGF, HHEX, HHIP, HIF1A, HK1, HK2, HLA-A, HLA-B, HLA-C, HLA-DMA, HLA-DMB, HLA-DOA, HLA-DOB, HLA-DPA1, HLA-DPB1, HLA-DQA1, HLA-DQA2, HLA-DQB1, HLA-DRA, HLA-DRB3, HLA-DRB4, HLA-DRB5, HLA-E, HLA-F, HLA-G, HMGA1, HMGA2, HMGB1, HMGN5, HNF1A, HOXA10, HOXA11, HOXA9, HPGD, HPRT1, HRAS, HSD11B1, HSD17B8, HSP90B1, HSPA1A, HSPA2, HSPA6, HSPB1, IBSP, ICAM1, ICAM2, ICAM3, ICAM4, ICAM5, ICOS, ICOSLG, ID1, ID2, ID4, IDH1, IDH2, IDO1, IER3, IFI16, IFI27, IFI35, IFI6, IFIH1, IFIT1, IFIT2, IFIT3, IFITM1, IFITM2, IFNA1, IFNA17, IFNA2, IFNA7, IFNA8, IFNAR1, IFNAR2, IFNB1, IFNG, IFNGR1, IFNGR2, IFNL1, IFNL2, IFT70A, IGF1, IGF1R, IGF2R, IGFBP3, IGLL1, IHH, IKBKB, IKBKE, IKBKG, IL10, IL10RA, IL11, IL11RA, IL12A, IL12B, IL12RB1, IL12RB2, IL13, IL13RA1, IL13RA2, IL15, IL15RA, IL16, IL17A, IL17B, IL17F, IL17RA, IL17RB, IL18, IL18R1, IL18RAP, IL19, IL1A, IL1B, IL1R1, IL1R2, IL1RAP, IL1RAPL2, IL1RN, IL2, IL20RA, IL20RB, IL21, IL21R, IL22, IL22RA1, IL22RA2, IL23A, IL23R, IL24, IL25, IL26, IL27, IL2RA, IL2RB, IL2RG, IL3, IL32, IL33, IL33R, IL34, IL36R, IL3RA, IL4, IL4R, IL5, IL5RA, IL6, IL6R, IL6ST, IL7, IL7R, IL9, ILF3, INHBA, INHBB, INPP5D, IRAK1, IRAK2, IRAK3, IRAK4, IRF1, IRF2, IRF3, IRF4, IRF5, IRF7, IRF8, IRF9, IRGM, IRS1, ISG15, ISG20, ITCH, ITGA1, ITGA2, ITGA2B, ITGA3, ITGA4, ITGA5, ITGA6, ITGA7, ITGA8, ITGA9, ITGAE, ITGAL, ITGAM, ITGAV, ITGAX, ITGB1, ITGB2, ITGB3, ITGB4, ITGB6, ITGB7, ITGB8, ITK, ITPK1, JADE1, JAG1, JAG2, JAK1, JAK2, JAK3, JAM3, JAML, JUN, JUNB, JUP, KAT2B, KBTBD8, KDM5C, KDM6A, KDR, KEAP1, KIF2C, KIR2DL1, KIR2DS2, KIR2DS3, KIR3DL2, KIT, KITLG, KLF4, KLRB1, KLRC1, KLRC2, KLRD1, KLRF1, KLRG1, KLRK1, KMT2C, KMT2D, KRAS, KRT1, KRT10, KRT14, KRT17, KRT18, KRT19, KRT5, KRT6B, KRT7, KYAT1, L1CAM, LAG3, LAIR1, LAIR2, LAMA1, LAMA3, LAMA5, LAMB3, LAMB4, LAMC2, LAMC3, LAMP1, LAMP2, LAMP3, LAT, LBP, LCK, LCN2, LCOR, LCP1, LDHA, LDHB, LEF1, LEFTY1, LEFTY2, LEP, LEPR, LFNG, LGALS3, LGALS9, LGR5, LIF, LIFR, LIG4, LILRA1, LILRA3, LILRA4, LILRA5, LILRB1, LILRB2, LILRB3, LILRB4, LOXL2, LRP1, LRP2, LRP5, LRP6, LRRC32, LRRN3, LTA, LTB, LTBP1, LTBR, LTF, LTK, LY6E, LY86, LY9, LY96, LYN, LYZ, MAD2L2, MAF, MAGEA1, MAGEA12, MAGEA3, MAGEA4, MAGEB2, MAGEC1, MAGEC2, MAML2, MAP2K1, MAP2K2, MAP2K4, MAP2K6, MAP3K1, MAP3K12, MAP3K13, MAP3K14, MAP3K20, MAP3K5, MAP3K7, MAP3K8, MAP4K2, MAPK1, MAPK10, MAPK11, MAPK12, MAPK14, MAPK3, MAPK8, MAPK8IP1, MAPK8IP2, MAPK9, MAPKAPK2, MAPT, MARCO, MASP1, MASP2, MAVS, MBL2, MBNL1, MBNL3, MCAM, MCAT, MCL1, MCM2, MCM4, MCM5, MCM7, MDC1, MDM2, MDM4, ME2, MECOM, MED12, MEF2C, MEFV, MELK, MEN1, MERTK, MET, MFGE8, MFNG, MGMT, MIA, MIB1, MICA, MICB, MIF, MKI67, MLANA, MLF1, MLH1, MLLT3, MLPH, MME, MMP1, MMP11, MMP3, MMP7, MMP9, MMRN2, MNAT1, MNX1, MPL, MPO, MPPED1, MR1, MRC1, MRE11, MRM2, MRPL19, MS4A1, MS4A2, MS4A4A, MS4A6A, MSH2, MSH6, MSR1, MSRB2, MST1R, MTF1, MTF2, MTOR, MUC1, MUC4, MUTYH, MX1, MXI1, MYB, MYBL2, MYC, MYCN, MYCT1, MYD88, NAALAD2, NANOG, NASP, NAT1, NBN, NCAM1, NCF4, NCOR1, NCOR2, NCR1, NDC1, NDC80, NDUFA1, NDUFA11, NDUFA12, NDUFA13, NDUFA2, NDUFA3, NDUFA6, NDUFA7, NDUFB1, NDUFB10, NDUFB11, NDUFB4, NDUFB7, NDUFB8, NDUFS7, NDUFS8, NECTIN1, NECTIN2, NEFL, NEIL1, NF1, NF2, NFAM1, NFATC1, NFATC2, NFATC3, NFATC4, NFE2L2, NFIL3, NFKB1, NFKB2, NFKBIA, NFKBIE, NFKBIZ, NGF, NGFR, NID2, NKD1, NKG7, NKX2-1, NKX3-1, NLRC5, NLRP3, NOD1, NOD2, NODAL, NOG, NOS1, NOS2, NOS3, NOTCH1, NOTCH2, NOTCH3, NOX1, NPM1, NPM2, NR3C1, NR4A1, NR4A3, NRAS, NRDE2, NRP1, NSD1, NSD2, NSD3, NT5E, NTF3, NTHL1, NTRK1, NTRK2, NUF2, NUMBL, NUP107, NUPR1, OAS1, OAS2, OAS3, OASL, OAT, OAZ1, OLFML2B, OLR1, OPN3, ORC6, OSM, OTC, OTOA, P2RY13, P4HA1, P4HA2, PAK3, PAK5, PALMD, PARP12, PARP4, PARP9, PASD1, PAX3, PAX5, PAX8, PBK, PBRM1, PBX1, PBX3, PC, PCK1, PCK2, PCNA, PDCD1, PDCD1LG2, PDGFA, PDGFB, PDGFC, PDGFD, PDGFRA, PDGFRB, PDK1, PDPN, PDZK1IP1, PEBP1, PECAM1, PF4, PFKFB3, PFKM, PGF, PGM2, PGPEP1, PGR, PHF6, PHGDH, PIAS4, PIK3CA, PIK3CB, PIK3CD, PIK3CG, PIK3R1, PIK3R2, PIK3R3, PIK3R5, PIM1, PIN1, PITX2, PKM, PKMYT1, PKP3, PLA1A, PLA2G10, PLA2G1B, PLA2G2A, PLA2G3, PLA2G4A, PLA2G4C, PLA2G4E, PLA2G4F, PLA2G5, PLA2G6, PLAT, PLAU, PLAUR, PLCB1, PLCB4, PLCE1, PLCG2, PLD1, PLK1, PLOD2, PMAIP1, PMCH, PMEL, PML, PMS2, PNMA1, PNOC, POLB, POLD1, POLD4, POLE2, POLR1B, POLR1G, POLR2A, POLR2D, POLR2H, POLR2J, POU2AF1, POU2F2, POU5F1, PPARG, PPARGC1A, PPARGC1B, PPBP, PPL, PPP2CB, PPP2R1A, PPP2R2B, PPP2R2C, PPP2R3A, PPP3CA, PPP3CB, PPP3CC, PPP3R1, PPP3R2, PRAME, PRC1, PRDM1, PRDX5, PRF1, PRG2, PRKAA2, PRKACA, PRKACB, PRKACG, PRKAR1B, PRKAR2A, PRKAR2B, PRKCA, PRKCB, PRKCD, PRKCE, PRKCG, PRKDC, PRKX, PRL, PRLR, PRM1, PRMT8, PROM1, PRR5, PRUNE1, PSAT1, PSEN1, PSEN2, PSMB10, PSMB2, PSMB5, PSMB7, PSMB8, PSMB9, PSMC4, PSMD7, PSPH, PTCD2, PTCH1, PTCRA, PTEN, PTGDR2, PTGER4, PTGS2, PTPN11, PTPN5, PTPRC, PTPRR, PTTG1, PTTG2, PUM1, PURA, PVR, PVRIG, PYCARD, PYCR1, PYCR2, PYCR3, RAB7A, RAC1, RAC2, RAC3, RAD21, RAD50, RAD51, RAD51C, RAD52, RAF1, RAG1, RANBP2, RASA4, RASAL1, RASGRF1, RASGRF2, RASGRP1, RASGRP2, RB1, RBL2, RBP4, RBX1, REL, RELA, RELB, RELN, REN, REPS1, RET, RFC3, RFC4, RGMB, RHOA, RHOB, RICTOR, RIGI, RIMKLA, RIMKLB, RIN1, RIPK1, RIPK2, RIPK3, RNF43, RNLS, ROBO4, ROCK1, ROPN1, ROR2, RORA, RORC, RPA3, RPL23, RPL7A, RPLP0, RPS27A, RPS6, RPS6KA5, RPS6KA6, RPS6KB1, RPTOR, RRAD, RRAS2, RRM2, RSAD2, RUNX1, RUNX1T1, RUNX3, RXRG, RYBP, S100A12, S100A7, S100A8, S100A9, S100B, SAA1, SAMD9, SAMSN1, SBNO2, SDHA, SELE, SELENOK, SELL, SELP, SELPLG, SEMG1, SERINC1, SERINC2, SERINC3, SERINC5, SERPINA1, SERPINB2, SERPINB5, SERPING1, SERPINH1, SETBP1, SETD2, SF3A1, SF3B1, SFN, SFRP1, SFRP2, SFRP4, SFXN1, SGK1, SGK2, SH2B2, SH2D1A, SH2D1B, SHC1, SHC2, SHC3, SHC4, SIGIRR, SIGLEC1, SIGLEC5, SIGLEC8, SIN3A, SIRPA, SIRPB2, SIRT4, SIX1, SKP1, SKP2, SLAMF1, SLAMF6, SLAMF7, SLC11A1, SLC16A1, SLC16A2, SLC1A5, SLC25A1, SLC2A1, SLC39A6, SLC7A5, SMAD2, SMAD3, SMAD4, SMAD5, SMAD9, SMAP1, SMARCA4, SMARCB1, SMC1A, SMC1B, SMC3, SMO, SMPD3, SNAI1, SNAI2, SNCA, SOCS1, SOCS2, SOCS3, SOD1, SOD2, SOS1, SOS2, SOST, SOX10, SOX11, SOX17, SOX2, SOX9, SP1, SPA17, SPACA3, SPANXB1, SPIB, SPINK1, SPINK5, SPN, SPO11, SPOP, SPP1, SPRED1, SPRY1, SPRY2, SPRY4, SRD5A2, SREBF1, SRP54, SRR, SRSF2, SSX1, SSX4, ST6GAL1, STAG2, STAT1, STAT2, STAT3, STAT4, STAT5B, STAT6, STC1, STING1, STK11, STK11IP, STMN1, SUV39H2, SYCP1, SYK, SYT17, TAB1, TACSTD2, TAF3, TAL1, TANK, TAP1, TAP2, TAPBP, TAPBPL, TARP, TBC1D10B, TBK1, TBL1XR1, TBP, TBX21, TBXAS1, TCF3, TCF7, TCF7L1, TCL1A, TCL1B, TDO2, TECR, TERT, TET2, TFDP1, TFE3, TFEB, TFRC, TGFB1, TGFB2, TGFB3, TGFBR1, TGFBR2, THBD, THBS1, THBS4, THEM4, THY1, TIAM1, TICAM1, TICAM2, TIE1, TIGIT, TIRAP, TLK2, TLR1, TLR10, TLR2, TLR3, TLR4, TLR5, TLR6, TLR7, TLR8, TLR9, TLX1, TMEFF2, TMEM140, TMEM163, TMEM45B, TMPRSS2, TMUB2, TNC, TNF, TNFAIP3, TNFAIP6, TNFRSF10A, TNFRSF10B, TNFRSF10C, TNFRSF10D, TNFRSF11A, TNFRSF11B, TNFRSF12A, TNFRSF13B, TNFRSF13C, TNFRSF14, TNFRSF17, TNFRSF18, TNFRSF1A, TNFRSF1B, TNFRSF25, TNFRSF4, TNFRSF8, TNFRSF9, TNFSF10, TNFSF11, TNFSF12, TNFSF13, TNFSF13B, TNFSF14, TNFSF15, TNFSF18, TNFSF4, TNFSF8, TNFSF9, TNKS, TNN, TNR, TOLLIP, TOP2A, TOX, TP53, TP73, TPI1, TPM1, TPM4, TPO, TPR, TPSB2, TPTE, TRAF1, TRAF2, TRAF3, TRAF6, TRAF7, TRAT1, TREM1, TREM2, TRIM21, TSC1, TSHR, TSLP, TSPAN7, TTK, TTPA, TTR, TUBB, TWF1, TWIST1, TWIST2, TXK, TXN2, TXNIP, TYK2, TYMP, TYMS, U2AF1, UBA7, UBB, UBC, UBE2C, UBE2T, ULBP2, UQCR10, UQCR11, UQCRQ, USP9Y, UTY, VCAM1, VCAN, VEGFA, VEGFB, VEGFC, VEGFD, VHL, VSIR, VTCN1, WDR76, WEE1, WIF1, WIPF1, WNT10A, WNT10B, WNT11, WNT16, WNT2, WNT2B, WNT3, WNT3A, WNT4, WNT5A, WNT5B, WNT6, WNT7A, WNT7B, WRN, WT1, XCL1, XCL2, XCR1, XPA, XRCC4, YTHDF2, ZAP70, ZBTB16, ZBTB20, ZBTB32, ZC3H12A, ZEB1, ZEB2, ZIC2, ZNF205
Column: EJI-52-1350-s005.xlsx-Sheet1-hgnc_symbol
Caption: WA. The expression of 1824 genes from key cancer‐associated transcriptional programs (Supporting information Table **S3**)  Table S3  Click here for additional data file

Genes (17): BIRC3, CCND3, CIITA, EP300, EZH2, GNA13, ID3, KMT2D, PAX5, PLCG2, POT1, PRDM1, PTPN11, TNFAIP3, TNFRSF14, TP53, XPO1
Column: EJI-52-1350-s006.xlsx-Retained_Variants-gene
Caption: S1. NGS did not highlight pathogenic mutations associated with B‐cell lymphomas (Supporting information Table **S2**)  Table S2  Click here for additional data file

Genes (5): AGA, AGT, GGT1, GUCY2C, QPCT
Column: EJI-52-1350-s006.xlsx-Retained_Variants-altSeq
Caption: S1. NGS did not highlight pathogenic mutations associated with B‐cell lymphomas (Supporting information Table **S2**)  Table S2  Click here for additional data file

Paper: PMC9546146
